Paper: PMC6897280
Gene lists read by software from the paper's tables and supplementary files (Rummagene). Names were converted to human gene symbols, whatever the organism studied; row order is not kept.

Column: Table_1.docx-0-Gene
Caption: the Perseus software. The FDR Q values were corrected with the Benjamini–Hochberg method ( **Supplementary Table 1**)  Click here for additional data file
Genes (34): APP ATRN BDNF CDK5RAP2 CLU DBN1 DNM2 DPYSL2 EIF4G1 FBXO7 GMFB HPRT1 HSP90AA1 HSP90AB1 ITM2B LRP1 MAPK1 MTOR MTURN PARK7 PLAA PPP2R5B PRKAR2B RAB11A RAB3GAP1 RAB3GAP2 RAPGEF2 SERPINF1 SNCA SORL1 STAT3 TBC1D24 TUBB2B VPS35
